Paper: PMC4695149
Source: Rummagene, which extracts columns of genes from supplementary tables. Genes are given as human symbols even where the study used another organism, and not in the table's order.

Column: oncotarget-06-23748.nxml--Gene_symbol
Caption: identify genes associated with response to chemotherapy. Among the 30 upregulated genes selected (Table **1**)  The 30 genes upregulated and the 17 genes downregulated in response to ovarian cancer chemotherapyMSX1SCGB2A2RNF183TMEM37REPS2SPDEFKLHDC7ALOC100653206STSADCY1SRD5A3NRTNCOL4A4MESP1GALNT16CISHTSPAN33
Genes (29): AEBP1, BEX2, CCN4, CH25H, CNTN1, COL11A1, COL16A1, COL3A1, COL5A1, COL5A2, COL6A3, COL8A1, DCN, DKK2, EDNRA, FBN1, FKBP10, INHBA, ISLR, LUM, NUAK1, POSTN, RGS2, RSF1, SFRP2, SYT11, THBS2, TWIST1, ZHX2

Column: oncotarget-06-23748.nxml--Gene_symbol_1
Genes (16): ADCY1, CISH, COL4A4, GALNT16, KLHDC7A, MESP1, MSX1, NRTN, REPS2, RNF183, SCGB2A2, SPDEF, SRD5A3, STS, TMEM37, TSPAN33
